Paper: PMC11983301
Source: Rummagene, which extracts columns of genes from supplementary tables. Genes are given as human symbols even where the study used another organism, and not in the table's order.

Column: ijmsv22p1791.nxml-Table_3-Deubiquitinating_enzymes
Genes (5): OTUD5 USP25 CYLD USP22 USP14
